Gene lists read by software from the paper's tables and supplementary files (Rummagene). Names were converted to human gene symbols, whatever the organism studied; row order is not kept.

Genes (11): B3GAT1, CCR7, CD24, CD27, CD28, CD4, CD8A, FOXP3, KLRC1, KLRG1, KLRK1
Column: 41598_2025_4736_MOESM1_ESM.docx-0-Target

Paper: PMC12144168
